Paper: PMC6983341
Gene lists read by software from the paper's tables and supplementary files (Rummagene). Names were converted to human gene symbols, whatever the organism studied; row order is not kept.

Column: v1.xml-Table_1-Effector
Genes (7): ALKBH5, FTO, METTL14, METTL3, VIRMA, WTAP, YTHDF1
